Paper: PMC9204856
Gene lists read by software from the paper's tables and supplementary files (Rummagene). Names were converted to human gene symbols, whatever the organism studied; row order is not kept.

Column: fgene-13-899125.nxml--Gene
Caption: rate, and 15 hub genes were applied to construct the immune-related signature (Figure 1E, **Table 2**)  Coefficients and multivariable Cox model results of 15 genes in the immune-related signatureMETSSTR2VGFNRG3JAG2CDK4S100A16TNFRSF10BBIRC5BMP2ADCYAP1R1BMP1APOBEC3CANGPTL2TNFRSF19
Genes (15): ADCYAP1R1, ANGPTL2, APOBEC3C, BIRC5, BMP1, BMP2, CDK4, JAG2, MET, NRG3, S100A16, SSTR2, TNFRSF10B, TNFRSF19, VGF

Column: Table1.docx-0-Tag; DataSheet1.docx-0-Tag
Caption: Click here for additional data file
Genes (118): A2M, ACKR3, ADCYAP1R1, ADRB1, AMH, ANGPTL2, APOBEC3C, APOM, ARRB1, B2M, BIRC5, BMP1, BMP2, CALCRL, CCN2, CD22, CD320, CDK4, CHGA, CHGB, CKLF, CMTM3, CMTM6, CORT, CRABP2, CRHR1, CSRP1, CTSS, CXCL14, CXCL16, CXCR4, EDNRB, EGFR, ELN, F2R, FCER1G, FCGRT, FGF12, FGF13, GBP2, GNAI1, GPI, GREM2, GRN, HLA-A, HLA-B, HLA-C, HLA-DMA, HLA-DMB, HLA-DQA2, HTR1A, IL10RB, IL17RD, IL6, JAG1, JAG2, LANCL1, LCNL1, MAPK3, MASP1, MDK, MET, MMP9, MSR1, NFKBIA, NMB, NOS1, NPY, NRG3, PAK3, PAK5, PCSK1, PCSK2, PDGFRA, PDIA2, PGF, PLAAT4, PLTP, PMP2, PPP3CA, PPP3CB, PPP4C, PRKCB, PRKCG, PROCR, PSMB8, PTGDS, PTN, RASGRP1, RFXANK, S100A10, S100A16, S100A6, SEMA4A, SEMA4D, SEMA6B, SLC40A1, SST, SSTR1, SSTR2, TAFA1, TAFA2, TAP1, THRB, TNC, TNFRSF10B, TNFRSF19, TNFSF13B, TRIM22, TRIM5, TYROBP, VCAM1, VGF, VIM, VIP, VIPR1, WNT5A, ZC3HAV1
